Paper: PMC9699982
Source: Rummagene, which extracts columns of genes from supplementary tables. Genes are given as human symbols even where the study used another organism, and not in the table's order.

Column: mmc1.docx-2-Cell_cycle
Caption: Supplementary Material
Genes (60): ANLN, ASF1B, ASPM, ATAD2, AURKA, AURKB, BIRC5, CCNA2, CCNB1, CDK1, CDKN3, CENPW, CEP55, CKAP2L, CKS1B, CKS2, DLGAP5, DTYMK, GTSE1, H2AZ1, H4C3, HMGB1, HMGB2, HMGN2, KIF11, KIFC1, LSM4, MAD2L1, MKI67, MND1, MYBL2, NCAPG, NUF2, NUSAP1, PBK, PCLAF, PCNA, PHGDH, PLK1, PRC1, PRKDC, PTMA, PTTG1, RAN, RANBP1, RRM2, SGO1, SMC2, SMC4, STMN1, TK1, TOP2A, TPX2, TROAP, TUBA1B, TUBB, TYMS, UBE2C, UBE2T, ZWINT
